Paper: PMC8487723 (part 2 of 2)
Gene lists read by software from the paper's tables and supplementary files (Rummagene). Names were converted to human gene symbols, whatever the organism studied; row order is not kept.

Column: oncotarget-12-2022-s002.xlsx-Supplementary_Table_7-Unnamed_4
Genes (45): ADAM10, ANPEP, ATP1B3, BCAM, BSG, CD109, CD151, CD40, CD44, CD46, CD47, CD55, CD58, CD59, CD63, CD7, CD99, CDCP1, CDH1, CDH2, F11R, FAS, ICAM1, IGF1R, IGF2R, IGSF8, IL6ST, INSR, ITGA5, ITGA6, ITGAV, ITGB1, ITGB4, L1CAM, LAMP1, LAMP2, LRP1, MCAM, MME, MRC2, NECTIN2, PLAUR, PVR, TFRC, TNFRSF1A

Column: oncotarget-12-2022-s002.xlsx-Supplementary_Table_8-Unnamed_2
Genes (428): AARS1, ABCC1, ABCC4, ACAA1, ACTB, ACTN1, ACTN4, ADAM10, ADAM15, ADAM17, ADAM9, ADCY6, ADGRG6, ADGRL2, AGPS, AGRN, ANO6, ANO9, ANPEP, ANTXR1, APLP2, APMAP, APOH, ASPH, ATF6B, ATG9A, ATP1A1, ATP1A3, ATP1B1, ATP1B3, ATP6AP1, ATP6V0A1, ATP6V0A2, ATRAID, ATRN, ATRX, B3GNT2, B4GALT3, BIRC6, BPNT2, BRI3BP, BSG, BTN2A1, C6orf120, CACNA2D1, CADM1, CALR, CALU, CANT1, CANX, CAPNS1, CCT4, CD151, CD40, CD44, CD46, CD47, CD55, CD58, CD59, CD63, CD7, CDC50A, CDCP1, CDH1, CDH10, CDH11, CDH2, CEMIP2, CERS2, CERS6, CGN, CHPF2, CLCN6, CLDND1, CLN3, CLPTM1, CLPTM1L, CLTC, CLU, CNNM3, CNNM4, CNTNAP1, COLGALT1, CPD, CPM, CRTAP, CTSA, CTSD, CTSL, CXADR, DAG1, DCBLD2, DISP2, DPP7, DSG2, ECE1, EEF1A1, EEF1D, EFEMP1, EFNB1, EGFR, ELFN1, ELOVL4, EMC1, ENO1, EPCAM, EPHA2, EPHA5, EPHB2, EPHB4, ERAP1, ERGIC2, ERLIN1, ERMP1, ERO1A, EXTL3, F11R, FAM20B, FAM234A, FAS, FKBP10, FLNA, GAA, GALNS, GAPDH, GBA1, GGCX, GLA, GLB1, GLCE, GLG1, GLMP, GMPS, GNS, GOLIM4, GOLM1, GOLM2, GPI, GPR107, GPR39, GPRC5A, GRN, GXYLT1, HEXB, HFE, HLA-A, HLA-B, HLA-C, HNRNPK, HNRNPU, HS2ST1, HSP90AA1, HSP90AB1, HSP90B1, HSPA8, HSPD1, HSPG2, HYAL2, HYOU1, ICAM1, ICAM5, IDH2, IGF1R, IGF2R, IGSF3, IGSF8, IKBIP, IL27RA, IL6ST, INSR, INTS12, ITFG1, ITGA2, ITGA3, ITGA5, ITGA6, ITGAV, ITGB1, ITGB4, ITGB5, ITPR1, ITPR3, ITPRIP, JAM3, KIAA0319L, KIDINS220, KIRREL1, KRT1, L1CAM, LAMA1, LAMA5, LAMB1, LAMC1, LAMP1, LAMP2, LDLR, LEMD2, LIFR, LMAN2, LMAN2L, LMBRD1, LMBRD2, LMF2, LMNA, LNPEP, LRP1, LRP10, LRPAP1, LRRC8A, LRRC8C, M6PR, MAN2A1, MARCKS, MCOLN1, MELTF, MGAT5, MIA3, MICB, MINPP1, MME, MMGT1, MPZL1, MRC2, MYH9, MYOF, NAGA, NAGLU, NAGPA, NCEH1, NCLN, NCSTN, NECTIN2, NEMP1, NOP56, NOTCH2, NPC1, NPTN, NT5E, NUP210, OSMR, OSTM1, P2RX4, P3H1, P4HA1, P4HA2, PA2G4, PACC1, PANX1, PBXIP1, PCBP2, PCBP3, PCDH7, PCYOX1, PFN1, PHB2, PIEZO1, PIGG, PIGS, PIGT, PKD2, PKM, PLAUR, PLD3, PLOD1, PLOD3, PLP2, PLPP2, PLPP3, PLTP, PLXNA1, PLXNB2, PLXND1, PNPLA6, PODXL, PODXL2, POFUT2, POMK, POMT2, PON2, PPIB, PPM1L, PPT1, PRKCSH, PROCR, PRRC2C, PSAP, PTBP1, PTK7, PTPRF, PTPRK, PTTG1IP, PVR, PXDN, QSOX2, RAB5C, RALY, RCN1, RELL1, RHBDF2, ROBO1, RPL17, RPL18, RPL19, RPL21, RPL27A, RPL28, RPL3, RPL32, RPL35, RPL35A, RPL37A, RPL9, RPLP2, RPN1, RPN2, RPS15A, RPS23, RSL1D1, RTN4, S1PR5, SCAP, SCARB1, SCARB2, SEC22B, SEL1L, SEMA3C, SEMA4B, SEMA4C, SERINC1, SERPINH1, SEZ6L2, SLC11A2, SLC12A2, SLC12A9, SLC15A4, SLC19A1, SLC1A5, SLC26A2, SLC26A6, SLC29A1, SLC2A1, SLC38A1, SLC38A9, SLC39A10, SLC39A14, SLC3A2, SLC44A2, SLC46A1, SLC4A2, SLC4A7, SLC7A1, SLC7A5, SLC9A1, SLC9A7, SLCO4A1, SLITRK6, SMPDL3B, SNRPD2, SORT1, SQOR, SRSF3, SSR1, SSR2, STIM1, STT3A, STT3B, SUN1, SUN2, SUSD2, SYPL1, TAGLN2, TFPI2, TFRC, TGFB1, THBS3, TIMP1, TM2D3, TM9SF1, TM9SF3, TMED4, TMED7, TMED9, TMEM106B, TMEM106C, TMEM131, TMEM179B, TMEM181, TMEM245, TMEM259, TMEM63B, TMEM87A, TMEM87B, TMEM9, TMEM94, TMX3, TMX4, TNFRSF1A, TOR1AIP1, TOR1AIP2, TOR1B, TPBG, TPI1, TPP1, TRAP1, TSPAN13, TSPAN31, TSPAN4, TSPAN9, TTC17, TTYH3, TUBB, TUBB4B, TUBB6, TXNDC15, UBA1, UGGT1, UQCRC2, VDAC1, VDAC2, VIM, VTN, WDR13, XRCC6, YBX1, YWHAQ, ZC3HAV1, ZDHHC5

Column: oncotarget-12-2022-s002.xlsx-Supplementary_Table_8-Unnamed_4
Genes (44): ADAM10, ANPEP, ATP1B3, BSG, CD151, CD40, CD44, CD46, CD47, CD55, CD58, CD59, CD63, CD7, CDCP1, CDH1, CDH2, F11R, FAS, ICAM1, IGF1R, IGF2R, IGSF8, IL6ST, INSR, ITGA5, ITGA6, ITGAV, ITGB1, ITGB4, L1CAM, LAMP1, LAMP2, LIFR, LRP1, MELTF, MME, MRC2, NECTIN2, NT5E, PLAUR, PVR, TFRC, TNFRSF1A

Column: oncotarget-12-2022-s002.xlsx-Supplementary_Table_10-Unnamed_2
Genes (330): AACS, AAGAB, AARS2, ABCA1, ABHD14B, ACER3, ACP1, ACP2, ACSF2, ADD3, ADGRB1, ADH5, AGO4, AHSG, AKAP8, ALB, ANAPC16, ANK1, ANKH, ANKRD28, ANKS1A, AP5Z1, ARFGAP3, ARHGEF11, ARID3A, ARK2N, ARL8A, ARPC1A, ARSA, ASMTL, ATF7, ATF7IP, ATP1A2, BAP1, BCAM, BCKDHA, BCKDHB, BORCS6, BRF2, BRK1, BTK, C1orf35, CABIN1, CALCOCO1, CAMK2G, CARHSP1, CD109, CD99, CD99L2, CDK11B, CDK16, CELA3A, CERS5, CERT1, CFAP20, CHD2, CLIC4, CNEP1R1, CNOT2, CNST, COG2, COL1A1, COL1A2, COL5A2, COMMD4, CORO1A, COX19, CPSF3, CRACDL, CRYZL1, CSGALNACT1, CSNK1D, CTC1, CTDP1, CWC25, CXXC1, DCD, DDX11, DDX19B, DENND5B, DESI1, DHRS2, DHX34, DHX35, DNAJB2, DOCK6, DRG2, DUS2, DUSP3, DYSF, EEFSEC, EHD2, EIF2B1, EIF5, ELAVL4, ENO3, EPB41L1, EPOP, ETV3, EXOC2, EXOG, EZH2, F2RL1, FADD, FAHD2A, FAM114A1, FDX1, FOCAD, FOXO3, FRG1, FRMD8, FTH1, FZD7, GAS2L1, GGT7, GLDC, GLMN, GMPPA, GNE, GNG7, GNPTG, GOLPH3, GPAA1, GPATCH11, GPATCH8, GPR37, GSS, GTF2E1, GTF2F2, GTF2H1, HAUS3, HBA1, HBD, HDGFL2, HELZ, HERPUD1, HGSNAT, HLA-B, HLA-C, HLA-G, HOOK2, HS1BP3, HSPA13, IFT27, IL13RA1, INTS10, IPO13, ITM2B, IVD, KCTD3, KDM2B, KDM3A, KDM5A, KIF3B, KMT5B, KRT14, KRT6A, KTI12, LAMB2, LANCL2, LGALS8, LIMS1, LLGL1, LSM7, LSS, MACF1, MAGED1, MAP1LC3B2, MAP3K10, MARCHF5, MARCHF6, MARS2, MCAM, MCCC1, MGAT4B, MIMS2, MMAB, MMP15, MNAT1, MOSPD3, MRPL16, MRPL57, MRS2, MT1E, MTIF3, MTLN, MYH13, MYSM1, NAGK, NCBP3, NCK1, NFATC4, NIF3L1, NLGN1, NRBP1, NUBP1, NUDCD2, NUDT9, ORC4, PALLD, PALM3, PAN2, PARP2, PCNT, PDE4D, PDK1, PDK3, PHF14, PHF2, PHF20L1, PIK3C2A, PIP4K2B, PLBD1, PLBD2, PLG, POGLUT3, PON3, POTEJ, PPM1F, PPP2CA, PPP4R1, PPP6R1, PPTC7, PREP, PROS1, PRPF18, PTPA, PTPRA, QTRT2, R3HDM4, RABGEF1, RAP2A, RC3H2, RGS10, RGS20, RO60, RPAP1, RPRD1A, RPS6KB1, RPTOR, RTN2, SACK1D, SACK1H, SCD5, SCML2, SCRN1, SDK1, SETD1A, SFXN3, SHPK, SIPA1, SLC23A2, SLC35D1, SLC38A10, SLC39A11, SLC39A6, SLC43A2, SLC45A1, SLC49A4, SLC5A3, SLC6A17, SLIT3, SMAD3, SMAP2, SMARCA4, SMDT1, SMIM11, SNAP25, SNAPC1, SNX17, SNX3, SPC25, SPP2, SPRYD4, SRGAP1, SSU72, STRN4, SUV39H2, SYVN1, TBC1D15, TBC1D24, TDP1, TFIP11, TFPI, TGM3, TIMM23, TIPRL, TKFC, TLK2, TMEM115, TMEM123, TNS3, TOLLIP, TOP3A, TRAF4, TRAPPC5, TRIQK, TRNT1, TSC2, TSEN54, TTC3, TUBA4A, TUBB4A, TUBB8, TVP23C, TYW1, UAP1, UBA2, UBE2Z, UBE4A, UBN2, UBXN1, UGDH, UNK, UPP1, USP54, UTP25, VMA12, VPS13A, VPS26B, VPS29, VPS33B, VTA1, WASF3, WASHC5, WDR11, WDR55, WWOX, YIF1A, ZDHHC4

Column: oncotarget-12-2022-s002.xlsx-Supplementary_Table_11-Unnamed_2
Genes (594): ABHD5, ACAP2, ACSF3, ACTL6A, ADCY6, ADIPOR2, ADM, AGAP1, AGL, AGO3, AHI1, AIRIM, AKAP13, AKAP17A, ALDH5A1, ALMS1, ANKRD11, ANO8, ANO9, ANTXR1, APOBEC3B, APPL2, APTX, ARFGAP2, ARHGEF1, ARHGEF10, ARHGEF39, ARIH1, ARRB1, ATF2, ATG2A, ATN1, ATP13A2, ATP13A3, ATP6V1D, ATP6V1F, ATP6V1H, ATP7A, ATP8B2, ATP9B, B3GNT2, B4GALT1, B4GALT7, BARD1, BCAP29, BCL9L, BCLAF3, BDH1, BIN3, BIRC5, BIRC6, BMERB1, BNIP2, BOD1, BRCA1, BRI3, BROX, BTAF1, C18orf21, C2CD5, C2orf72, C8orf33, CAB39, CABLES2, CADM1, CAPN5, CARMIL1, CASC3, CASK, CASP8AP2, CASZ1, CBS, CC2D1A, CCDC59, CCDC77, CCDC90B, CCNA2, CCNB2, CCNDBP1, CDCA7, CDK5RAP1, CDK5RAP2, CDK7, CEBPD, CENPI, CENPK, CENPP, CERS1, CETN3, CHAF1B, CHMP1A, CHMP1B, CHPF2, CHST14, CKAP2L, CLDND1, CLN3, CLTB, CNIH1, CNOT3, CNTNAP1, COG3, COPS7B, COPS8, COPS9, COX11, COX16, COX8A, CPNE7, CPOX, CPT1C, CRACD, CROT, CTNNA2, CUX1, CWF19L2, DAB2, DAGLB, DAXX, DDA1, DDT, DDX28, DDX31, DFFA, DGUOK, DIAPH3, DIRAS1, DLG5, DMAC2, DNMBP, DNPH1, DPAGT1, DUT, DYNC2I1, ECD, ECHDC1, EFEMP1, EFHD2, EHD3, EIF2B4, ELOC, ELOVL4, ELP2, EML1, EPB41L5, EPHB2, ERCC1, ERCC6, EREG, ESD, EXOC3, EXOSC8, FAHD2B, FAM177A1, FAM241A, FAM32A, FAM3A, FAM76B, FAM91A1, FAR1, FBXL18, FBXO27, FBXO7, FIBP, FNBP4, FOS, FOXK2, FOXRED1, FTL, FYCO1, GALK1, GALNS, GAS2L3, GATA3, GBE1, GCDH, GET4, GFAP, GGA1, GID8, GJC1, GLA, GLCE, GLRX3, GNAZ, GNG11, GNPDA1, GOLGB1, GON7, GPANK1, GPHRB, GPKOW, GPR108, GPSM2, GRAMD1A, GRK6, HBS1L, HEATR5A, HEBP1, HELZ2, HERC1, HLA-A, HLA-B, HLA-C, HMGCS1, HMMR, HOMER3, HOOK1, HROB, HSBP1, HSD17B8, HSD3B7, HSPG2, HYAL2, IFRD2, IL27RA, INO80, INO80B, INPP5F, INTS13, IPO8, IQSEC2, ISY1, ITFG1, ITPRID2, ITPRIP, JUNB, JUND, KASH5, KATNA1, KAZN, KIAA1191, KIAA1671, KIF14, KIF1C, KLF16, KNL1, LAGE3, LAMC3, LARP1B, LEPROTL1, LIFR, LIMK1, LIN54, LONP2, LPIN1, LPIN3, LRATD2, LRBA, LRP10, LRP6, LRP8, LRRFIP2, LSM1, LSM12, LSM2, LYRM7, MAGED4, MBTPS1, MCL1, MCM3AP, MCRIP2, MCUB, MED19, MED24, MED26, MED4, MED6, MEIOC, MELTF, MEMO1, METTL17, MIEF2, MINPP1, MMACHC, MON1B, MOSPD1, MPRIP, MRGBP, MRPL32, MRPL55, MRPS10, MRPS18C, MRPS24, MRPS26, MSL1, MT-CO3, MT1X, MTCL1, MTERF3, MTF2, MTFR1, MTFR2, MTMR12, MTMR9, MUL1, MYCBP, MYO1D, MYO6, NAA38, NAA40, NAGPA, NBEAL2, NCAPH2, NCBP2, NCOR1, NEBL, NEK4, NENF, NEU3, NF2, NFATC1, NFATC2IP, NFIX, NFRKB, NLRX1, NOL8, NOP10, NR2F6, NRDC, NRGN, NSD3, NSMCE2, NT5DC3, NT5E, NUBPL, NUDT5, NUF2, NUMBL, NUP107, NUS1, NXNL1, OFD1, OSBPL9, OTUD4, OTULIN, P2RX5, P3H3, PACC1, PAFAH1B1, PAIP1, PALS1, PAM, PARL, PARP16, PARP4, PARS2, PARVA, PATJ, PATZ1, PCLAF, PCYT1A, PDCD2L, PDSS2, PDZD11, PEPD, PEX19, PEX5, PGP, PHACTR4, PISD, PITPNA, PLAA, PLCB1, PLCG1, PLCXD2, PLEKHG3, PLEKHH2, PLEKHN1, PLEKHO2, PLLP, PLPBP, PLSCR1, PLXND1, PNMA2, PNP, PNPLA2, POC1A, POLD3, POLG, POLR3B, POP1, POTEE, PPFIBP2, PPIE, PPM1L, PPP1R35, PPP2R5E, PRCC, PRIM2, PRKCD, PRMT1, PRR11, PRR12, PRR3, PRRC1, PSME4, PSMF1, PSMG2, PTBP2, PTK2, PTPN9, PTPRK, PTRHD1, PTTG1IP, PUS7, PXDN, PYGO2, R3HDM1, R3HDM2, RAB23, RABGGTA, RAD54B, RAD54L, RALGAPA2, RAMAC, RANBP6, RANBP9, RAPH1, RARS2, RASA2, RBFA, RBM38, RBMXL1, REXO4, RFK, RFX1, RGS19, RIOK2, RLIM, RMP64, RNF121, RNF167, RNF214, RP2, RPP25L, RPP38, RPP40, RPS6KA3, RPUSD4, RREB1, RUSC1, RYBP, SAP30BP, SAR1B, SCAF4, SCAP, SCARB1, SCD, SCG2, SEC11C, SETD3, SFXN2, SGSH, SHB, SIPA1L1, SIX4, SKA1, SKA3, SKIC2, SLC16A2, SLC16A7, SLC19A1, SLC19A3, SLC20A1, SLC25A26, SLC25A33, SLC25A35, SLC25A36, SLC25A46, SLC26A11, SLC26A2, SLC26A6, SLC27A1, SLC31A1, SLC33A2, SLC38A1, SLC39A3, SLC41A3, SLC46A1, SLC47A1, SLC4A8, SLC52A2, SMAD4, SMAD5, SMAD9, SMAP1, SMARCD1, SMG1, SMG8, SMPDL3B, SNIP1, SOS1, SOWAHC, SOX12, SPATC1, SPECC1, SPECC1L, SPICE1, SPIRE1, SPOCK2, SPRY1, SPTBN2, SQSTM1, SRFBP1, SRGAP2, SRGAP3, SRSF4, STAMBPL1, STEAP2, STK11IP, STK3, STRIP1, SUPT7L, SWAP70, SYDE1, SYNPO, SYT3, TACC2, TADA3, TAF1C, TAF6L, TANC1, TAOK2, TARBP2, TCTN3, TDP2, TDRD3, TEAD1, TEFM, TENT4B, TERF1, TGFB1, TGM2, THAP12, THEMIS2, THOC7, TIMM23B, TM2D2, TM7SF3, TMED3, TMEM106C, TMEM135, TMEM168, TMEM184B, TMEM40, TMEM87A, TMEM87B, TNRC18, TP53RK, TPM1, TPP2, TRIP4, TSPYL1, TSTD1, TTC17, TUBA1B, TVP23B, TYMP, UBASH3B, UBE2J2, UBE3C, UCK2, UHRF2, UIMC1, UPRT, UQCC3, UQCC4, USP11, USP15, USP3, USP33, USP46, UTF1, UTP11, UTP23, VAC14, VARS2, VEZF1, VEZT, VKORC1L1, VPS37B, WASHC4, ZC3H3, ZC3H8, ZC3HC1, ZCCHC8, ZCCHC9, ZCRB1, ZDHHC3, ZNF280D, ZNF346, ZNF593, ZNF609

Column: oncotarget-12-2022-s002.xlsx-Supplementary_Table_12-Unnamed_2
Genes (1154): AACS, AAGAB, AARS2, ABCA1, ABHD14B, ABHD5, ACAD11, ACADM, ACAP2, ACAT1, ACER3, ACP1, ACP2, ACSF2, ACSF3, ACTA1, ACTB, ACTBL2, ACTC1, ACTL6A, ACTN4, ADCY6, ADD3, ADGRB1, ADH5, ADIPOR2, ADM, AFDN, AGAP1, AGL, AGO3, AGO4, AHI1, AHNAK, AHNAK2, AHSG, AIRIM, AKAP12, AKAP13, AKAP17A, AKAP8, ALB, ALDH3A2, ALDH5A1, ALDOC, ALMS1, ALYREF, ANAPC16, ANK1, ANKH, ANKRD11, ANKRD28, ANKS1A, ANO6, ANO8, ANO9, ANTXR1, ANXA4, AP5Z1, APOBEC3B, APPL2, APTX, ARF3, ARFGAP2, ARFGAP3, ARHGEF1, ARHGEF10, ARHGEF11, ARHGEF39, ARID3A, ARIH1, ARK2N, ARL8A, ARPC1A, ARRB1, ARSA, ASMTL, ATAD3A, ATF2, ATF7, ATF7IP, ATG2A, ATIC, ATN1, ATP13A2, ATP13A3, ATP1A2, ATP2B1, ATP2B4, ATP5F1D, ATP5PO, ATP6V1D, ATP6V1F, ATP6V1H, ATP7A, ATP8B2, ATP9B, B3GNT2, B4GALT1, B4GALT7, BAP1, BARD1, BCAM, BCAP29, BCKDHA, BCKDHB, BCL9L, BCLAF3, BDH1, BIN3, BIRC5, BIRC6, BMERB1, BNIP2, BOD1, BORCS6, BRCA1, BRF2, BRI3, BRK1, BROX, BSG, BTAF1, BTK, C18orf21, C1orf35, C2CD5, C2orf72, C8orf33, CAB39, CABIN1, CABLES2, CADM1, CALCOCO1, CALD1, CALM1, CAMK2G, CAPN5, CARHSP1, CARMIL1, CASC3, CASK, CASP8AP2, CASZ1, CAV1, CBS, CC2D1A, CCDC59, CCDC77, CCDC90B, CCNA2, CCNB2, CCNDBP1, CD109, CD99, CD99L2, CDCA7, CDH11, CDK11B, CDK16, CDK5RAP1, CDK5RAP2, CDK7, CEBPD, CELA3A, CEMIP2, CENPI, CENPK, CENPP, CERS1, CERS5, CERT1, CETN3, CFAP20, CHAF1B, CHD2, CHMP1A, CHMP1B, CHPF2, CHST14, CKAP2L, CKAP4, CKMT1A, CLDND1, CLIC4, CLIP1, CLN3, CLTB, CLU, CNEP1R1, CNIH1, CNOT2, CNOT3, CNST, CNTNAP1, COG2, COG3, COL1A1, COL1A2, COL5A2, COMMD4, COMT, COPS7B, COPS8, COPS9, CORO1A, COX11, COX16, COX19, COX4I1, COX5A, COX5B, COX6A1, COX6B1, COX6C, COX8A, COXFA4, CPNE7, CPOX, CPS1, CPSF3, CPT1C, CRACD, CRACDL, CRIP1, CROT, CRYZL1, CSGALNACT1, CSNK1D, CTC1, CTDP1, CTNNA2, CTSZ, CUX1, CWC25, CWF19L2, CXXC1, CYB5B, CYC1, CYCS, DAB2, DAGLB, DAXX, DCD, DCP1B, DDA1, DDOST, DDT, DDX11, DDX19B, DDX28, DDX31, DDX39B, DENND5B, DERL2, DESI1, DFFA, DGUOK, DHRS2, DHX34, DHX35, DIAPH3, DIRAS1, DLG5, DMAC2, DNAJA1, DNAJB2, DNMBP, DNPH1, DOCK5, DOCK6, DPAGT1, DRG2, DTYMK, DUS2, DUSP3, DUT, DYNC2I1, DYSF, ECD, ECHDC1, EEF1A2, EEF1G, EEF2, EEFSEC, EFEMP1, EFHD2, EGFR, EHD2, EHD3, EIF2B1, EIF2B4, EIF4A2, EIF5, EIF5A, ELAVL4, ELOC, ELOVL1, ELOVL4, ELP2, EML1, EML4, ENO3, EP400, EPB41L1, EPB41L5, EPHA2, EPHB2, EPOP, ERCC1, ERCC6, EREG, ERO1A, ERP44, ESD, ETV3, EXOC2, EXOC3, EXOG, EXOSC8, EZH2, F2RL1, FADD, FAHD2A, FAHD2B, FAM114A1, FAM162A, FAM177A1, FAM241A, FAM32A, FAM3A, FAM76B, FAM91A1, FAR1, FBXL18, FBXO27, FBXO7, FDX1, FIBP, FNBP4, FOCAD, FOS, FOXK1, FOXK2, FOXO3, FOXRED1, FRG1, FRMD8, FSCN1, FSD1, FTH1, FTL, FYCO1, FZD7, GALK1, GALNS, GAPDH, GAS2L1, GAS2L3, GATA3, GBE1, GCDH, GET4, GFAP, GGA1, GGT7, GID8, GIT1, GJC1, GLA, GLCE, GLDC, GLMN, GLRX3, GMPPA, GNAS, GNAZ, GNB2, GNE, GNG11, GNG5, GNG7, GNPDA1, GNPTG, GOLGB1, GOLPH3, GON7, GPAA1, GPANK1, GPATCH11, GPATCH8, GPHRB, GPI, GPKOW, GPR108, GPR37, GPRC5A, GPSM2, GRAMD1A, GRK6, GSS, GSTK1, GTF2E1, GTF2F2, GTF2H1, H1-10, H2AC18, H2AC21, H2AC4, H2AX, H2AZ1, H2BC12, H2BC13, H4C1, HADHB, HAUS3, HBA1, HBD, HBS1L, HDGFL2, HEATR1, HEATR5A, HEBP1, HELZ, HELZ2, HERC1, HERPUD1, HGSNAT, HIGD1A, HIGD2A, HLA-A, HLA-B, HLA-C, HLA-G, HMGB1, HMGCS1, HMGN2, HMMR, HMOX1, HNRNPA2B1, HNRNPK, HOMER3, HOOK1, HOOK2, HROB, HS1BP3, HSBP1, HSD17B10, HSD17B8, HSD3B7, HSP90AA1, HSP90AB1, HSP90B1, HSPA13, HSPB1, HSPG2, HYAL2, IARS1, ICAM1, IFRD2, IFT27, IGF1R, IL13RA1, IL27RA, IMPDH2, INO80, INO80B, INPP5F, INTS10, INTS13, IPO13, IPO8, IQSEC2, ISY1, ITFG1, ITGA2, ITGA6, ITM2B, ITPRID2, ITPRIP, IVD, JUNB, JUND, KASH5, KATNA1, KAZN, KCTD3, KDM2B, KDM3A, KDM5A, KIAA1191, KIAA1671, KIF14, KIF1A, KIF1C, KIF3B, KLF16, KMT5B, KNL1, KRAS, KRT1, KRT10, KRT14, KRT16, KRT18, KRT5, KRT6A, KRT8, KRT9, KTI12, KTN1, LAGE3, LAMB2, LAMC3, LANCL2, LARP1B, LDHA, LEMD2, LEPROTL1, LGALS1, LGALS8, LIFR, LIMK1, LIMS1, LIN54, LLGL1, LMNA, LMNB2, LONP1, LONP2, LPIN1, LPIN3, LRATD2, LRBA, LRP1, LRP10, LRP6, LRP8, LRRFIP2, LSM1, LSM12, LSM2, LSM7, LSS, LYRM7, MACF1, MAGED1, MAGED4, MAP1LC3B2, MAP3K10, MARCHF5, MARCHF6, MARCKS, MARS2, MBTPS1, MCAM, MCCC1, MCL1, MCM3AP, MCM7, MCRIP2, MCUB, MED19, MED24, MED26, MED4, MED6, MEIOC, MELTF, MEMO1, METTL17, MFN2, MGAT4B, MIEF2, MIMS2, MINPP1, MKI67, MMAB, MMACHC, MMP15, MNAT1, MON1B, MOSPD1, MOSPD3, MPRIP, MRC2, MRGBP, MRPL16, MRPL32, MRPL55, MRPL57, MRPS10, MRPS18B, MRPS18C, MRPS24, MRPS26, MRS2, MSL1, MT-CO2, MT-CO3, MT1E, MT1X, MT2A, MTCL1, MTERF3, MTF2, MTFR1, MTFR2, MTHFD1, MTIF3, MTLN, MTMR12, MTMR9, MUL1, MVP, MYCBP, MYH10, MYH13, MYH9, MYL12B, MYL6, MYO1C, MYO1D, MYO6, MYOF, MYSM1, NAA38, NAA40, NAGK, NAGPA, NBEAL2, NCAPH2, NCBP2, NCBP3, NCK1, NCOR1, NDUFS1, NDUFS3, NDUFS8, NEBL, NEK4, NENF, NEU3, NF2, NFATC1, NFATC2IP, NFATC4, NFIX, NFRKB, NIF3L1, NLGN1, NLRX1, NOL8, NOP10, NPM1, NQO1, NR2F6, NRAS, NRBP1, NRDC, NRGN, NSD3, NSMCE2, NT5DC3, NT5E, NUBP1, NUBPL, NUDCD2, NUDT5, NUDT9, NUF2, NUMA1, NUMBL, NUP107, NUS1, NXNL1, OAT, OFD1, ORC4, OSBPL9, OTUD4, OTULIN, P2RX5, P3H3, P4HA1, P4HB, PACC1, PACSIN2, PAFAH1B1, PAIP1, PALLD, PALM3, PALS1, PAM, PAN2, PARL, PARP16, PARP2, PARP4, PARS2, PARVA, PATJ, PATZ1, PCLAF, PCNT, PCYT1A, PDCD2L, PDE4D, PDIA4, PDK1, PDK3, PDSS2, PDZD11, PEPD, PEX19, PEX5, PFKL, PGK1, PGP, PHACTR4, PHB1, PHB2, PHF14, PHF2, PHF20L1, PHIP, PIK3C2A, PIN4, PIP4K2B, PISD, PITPNA, PKM, PLAA, PLAUR, PLBD1, PLBD2, PLCB1, PLCG1, PLCXD2, PLEKHG3, PLEKHH2, PLEKHN1, PLEKHO2, PLG, PLLP, PLOD1, PLPBP, PLSCR1, PLXND1, PNMA2, PNP, PNPLA2, POC1A, POGLUT3, POLD3, POLG, POLR3B, PON3, POP1, POTEE, POTEJ, PPFIBP1, PPFIBP2, PPIA, PPIE, PPM1F, PPM1G, PPM1L, PPP1R35, PPP2CA, PPP2R5E, PPP4R1, PPP6R1, PPTC7, PRCC, PRDX1, PREP, PRIM2, PRKCD, PRMT1, PROS1, PRPF18, PRR11, PRR12, PRR3, PRRC1, PSME4, PSMF1, PSMG2, PTBP1, PTBP2, PTK2, PTMS, PTPA, PTPN9, PTPRA, PTPRF, PTPRK, PTRHD1, PTTG1IP, PUS7, PXDN, PYGL, PYGO2, QTRT2, R3HDM1, R3HDM2, R3HDM4, RAB23, RAB3GAP2, RABGEF1, RABGGTA, RACK1, RAD54B, RAD54L, RALGAPA2, RAMAC, RANBP6, RANBP9, RANGAP1, RAP2A, RAPH1, RARS2, RASA2, RBFA, RBM3, RBM38, RBMXL1, RC3H2, RDX, REXO4, RFK, RFX1, RGS10, RGS19, RGS20, RIF1, RIOK2, RLIM, RMP64, RNF121, RNF167, RNF214, RO60, RP2, RPAP1, RPL5, RPLP0, RPP25L, RPP38, RPP40, RPRD1A, RPS20, RPS27A, RPS6KA3, RPS6KB1, RPTOR, RPUSD4, RREB1, RRP15, RSL1D1, RTN2, RUSC1, RYBP, S100A11, SACK1D, SACK1H, SAP18, SAP30BP, SAR1B, SCAF4, SCAP, SCARB1, SCD, SCD5, SCG2, SCML2, SCRN1, SDK1, SEC11C, SEMA4B, SERPINH1, SET, SETD1A, SETD3, SEZ6L2, SFT2D2, SFXN2, SFXN3, SGSH, SH3BGRL3, SHB, SHPK, SIPA1, SIPA1L1, SIRT6, SIX4, SKA1, SKA3, SKIC2, SLC16A2, SLC16A7, SLC19A1, SLC19A3, SLC20A1, SLC23A2, SLC25A26, SLC25A33, SLC25A35, SLC25A36, SLC25A46, SLC26A11, SLC26A2, SLC26A6, SLC27A1, SLC30A1, SLC31A1, SLC33A2, SLC35D1, SLC38A1, SLC38A10, SLC39A11, SLC39A3, SLC39A6, SLC41A3, SLC43A2, SLC45A1, SLC46A1, SLC47A1, SLC49A4, SLC4A2, SLC4A7, SLC4A8, SLC52A2, SLC5A3, SLC6A17, SLIT3, SMAD3, SMAD4, SMAD5, SMAD9, SMAP1, SMAP2, SMARCA4, SMARCD1, SMDT1, SMG1, SMG8, SMIM11, SMPDL3B, SNAP25, SNAPC1, SNIP1, SNX17, SNX3, SOS1, SOWAHC, SOX12, SPATC1, SPC25, SPECC1, SPECC1L, SPICE1, SPIRE1, SPOCK2, SPP2, SPRY1, SPRYD4, SPTBN2, SQSTM1, SRFBP1, SRGAP1, SRGAP2, SRGAP3, SRSF4, SSB, SSU72, STAMBPL1, STAT1, STAT3, STEAP2, STK11IP, STK3, STRIP1, STRN4, SUN1, SUPT7L, SUV39H2, SWAP70, SYDE1, SYNE2, SYNPO, SYT3, SYVN1, TACC2, TADA3, TAF1C, TAF6L, TANC1, TAOK2, TAP2, TARBP2, TBC1D15, TBC1D24, TCTN3, TDP1, TDP2, TDRD3, TEAD1, TEFM, TENT4B, TERF1, TFAM, TFIP11, TFPI, TFPI2, TFRC, TGFB1, TGM2, TGM3, THAP12, THEMIS2, THOC7, TIMM23, TIMM23B, TIPRL, TKFC, TKT, TLK2, TLN1, TM2D2, TM7SF3, TMED3, TMEM106C, TMEM115, TMEM123, TMEM135, TMEM168, TMEM184B, TMEM40, TMEM87A, TMEM87B, TMOD3, TMX1, TNPO1, TNPO2, TNRC18, TNS3, TOLLIP, TOP2A, TOP3A, TP53RK, TPM1, TPP2, TPX2, TRAF4, TRAPPC5, TRIP4, TRIQK, TRNT1, TSC2, TSEN54, TSPYL1, TSTD1, TTC17, TTC3, TUBA1A, TUBA1B, TUBA1C, TUBA4A, TUBB, TUBB2B, TUBB3, TUBB4A, TUBB4B, TUBB8, TUFM, TVP23B, TVP23C, TXNDC5, TYMP, TYW1, U2SURP, UAP1, UBA2, UBASH3B, UBE2J2, UBE2Z, UBE3C, UBE4A, UBN2, UBXN1, UCK2, UGDH, UHRF1, UHRF2, UIMC1, UNK, UPP1, UPRT, UQCC3, UQCC4, UQCRC2, USP11, USP15, USP3, USP33, USP46, USP54, UTF1, UTP11, UTP15, UTP20, UTP23, UTP25, VAC14, VAPA, VARS2, VCP, VDAC2, VEZF1, VEZT, VIM, VKORC1L1, VMA12, VPS13A, VPS26B, VPS29, VPS33B, VPS37B, VTA1, WASF3, WASHC4, WASHC5, WDR11, WDR55, WDR75, WWOX, XRCC1, YBX1, YIF1A, YWHAB, ZC3H3, ZC3H8, ZC3HC1, ZCCHC8, ZCCHC9, ZCRB1, ZDHHC3, ZDHHC4, ZNF280D, ZNF346, ZNF593, ZNF609
